Paper: PMC9160024
Gene lists read by software from the paper's tables and supplementary files (Rummagene). Names were converted to human gene symbols, whatever the organism studied; row order is not kept.

Column: 41467_2022_30777_MOESM1_ESM.docx-0-Gene; 41467_2022_30777_MOESM4_ESM.xls-Fig_1-Unnamed_23
Caption: first 1, 2, 3, or 4 days of differentiation (RA1D, RA2D, RA3D, RA4D) (Fig. **1a**)  Supplementary Information
Genes (40): FOXJ1, ETV1, TIMP4, RARA, IDO1, ZFP42, POU3F1, SOX21, PRDM14, PAX6, ETV5, RFX4, LEFTY2, CDH1, DNMT3B, LEFTY1, NR2F2, CYP26A1, HOXA1, GDF3, SOX3, DLK1, NODAL, ZBTB16, NRG1, POU5F1, ETV4, KLF7, CD9, RARB, NANOG, ZEB2, CRIPTO, NCAM1, SULF1, HES1, NRCAM, SOX1, GBX2, FOXO1

Column: 41467_2022_30777_MOESM1_ESM.docx-1-Gene; 41467_2022_30777_MOESM4_ESM.xls-Fig_4-Unnamed_1
Caption: first 1, 2, 3, or 4 days of differentiation (RA1D, RA2D, RA3D, RA4D) (Fig. **1a**)  Supplementary Information
Genes (18): SULF2, TH, NEUROD4, SHH, TUBB3, NR4A2, DCX, FERD3L, ALCAM, ARX, NEUROG1, NEUROG2, ASCL1, VTN, STMN2, SLIT2, NTN1, CORIN

Column: 41467_2022_30777_MOESM1_ESM.docx-2-Gene
Caption: first 1, 2, 3, or 4 days of differentiation (RA1D, RA2D, RA3D, RA4D) (Fig. **1a**)  Supplementary Information
Genes (27): TH, SIX3, LMX1B, PAX6, NKX6-1, VTN, FOXA2, GAPDH, HOXB4, FOXG1, ALDH1A1, HOXB2, OTX2, SOX6, CORIN, NKX2-2, SLC18A2, HOXA3, PHOX2B, OTX1, CYP26A1, LMX1A, EN1, PHOX2A, SLC6A3, HOXA2, NKX2-1

Column: 41467_2022_30777_MOESM4_ESM.xls-Fig_2-Unnamed_1
Genes (28): NKX6-1, WNT1, OTX2, VTN, SIX3, GBX2, SULF2, PHOX2B, CORIN, NKX2-1, ALCAM, ETV5, HOXB4, LHX2, ARX, FOXG1, HOXA2, LMX1A, FOXA1, SHH, NKX6-2, FOXA2, SIX6, LMX1B, FERD3L, HOXA3, EN1, NKX2-2

Column: 41467_2022_30777_MOESM4_ESM.xls-Fig_2-Unnamed_8
Genes (27): LMX1B, NKX2-1, SHH, ARX, EN1, NKX2-2, WNT8B, DBX1, WNT1, VTN, FGF8, BARHL2, ETV5, PAX2, FERD3L, PHOX2B, LMX1A, FOXA2, EN2, PHOX2A, PAX8, PITX2, WNT4, CORIN, PAX5, NKX6-1, BARHL1

Column: 41467_2022_30777_MOESM4_ESM.xls-Fig_2-Unnamed_20
Genes (17): NKX2-1, LMX1A, FOXA2, OTX2, CORIN, VTN, HOXB4, LMX1B, HOXA3, PAX6, SIX3, PHOX2B, NKX2-2, FOXG1, HOXB2, PHOX2A, NKX6-1

Column: 41467_2022_30777_MOESM4_ESM.xls-Fig_3-Unnamed_24
Genes (8): PHOX2B, HOXB4, OTX2, HOXA2, SIX3, FOXG1, LMX1A, OTX1

Column: 41467_2022_30777_MOESM4_ESM.xls-Fig_4-Unnamed_32
Genes (7): SLC6A3, TH, EN1, ALDH1A1, SOX6, KCNJ6, SLC18A2

Column: 41467_2022_30777_MOESM4_ESM.xls-Suppl_Fig_1-Unnamed_5
Genes (48): ZBTB16, TWIST2, SOX21, FOXF1, TFPI, HNF4A, CMKLR1, FOXC1, AFP, CER1, SOX3, GZMB, GBX2, MSGN1, MEIS2, NKX2-5, TBXT, TDO2, CDX2, HHEX, SOX7, DLK1, MESP1, HAND1, PDX1, GATA6, DES, GSC, HES3, GREM2, SOX11, SOX1, CXCR4, PAX6, TBX6, NODAL, SOX17, HES1, IL10, NES, GATA4, PDGFRA, NR2F2, TWIST1, EOMES, SOX4, NCAM1, HOPX

Column: 41467_2022_30777_MOESM4_ESM.xls-Suppl_Fig_5-Unnamed_1
Genes (7): SLIT2, CORIN, VTN, FERD3L, SULF2, SHH, ARX
